Paper: PMC3376224
Gene lists read by software from the paper's tables and supplementary files (Rummagene). Names were converted to human gene symbols, whatever the organism studied; row order is not kept.

Column: v1.xml-Table_5-Gene
Genes (21): STEAP1, UFM1, WFS1, MAGI2, TAOK1, GFPT1, DNAJA2, TOP1, SLIT3, ARHGEF25, GPHN, VTA1, PLEKHG1, ADCY5, ZNF219, ACSL1, NR1H3, ACP2, AGL, STEAP2, GPC6

Column: v1.xml-Table_6-Gene_Symbol
Genes (28): ACAA1, ALDH6A1, PDE1B, SMAD3, ACSL3, ACOX3, SLC27A1, IRS1, NR1H3, DUSP4, ACSS2, LHCGR, HADHA, CD36, PRKAR1A, RXRG, P2RY12, ACOX1, PPARG, ALDH4A1, MAPK14, MCEE, ADIPOQ, HIBCH, ALDH3A2, ILK, SCD5, DBT
